Gene lists read by software from the paper's tables and supplementary files (Rummagene). Names were converted to human gene symbols, whatever the organism studied; row order is not kept.

Genes (6): ALDOA, ENO2, PGAM1, PGAM2, PGK1, TPI1
Column: fnmol-15-877349.nxml--Gene_symbol
Caption: by a potential functional shift in pinnipeds and cetaceans compared to their terrestrial relatives (**Table 4**)  Positive selection among pinniped and cetacean lineages calculated used BUSTED and aBSRELGene symbolBLRVABLRVBCACNG3CAMTA2CHGACPLX1CTXN1ENC1GAAMAGEE2MT–ATP6MT–ND1NAPANDUFA2NSFPITPNARRP1SYPUBQR10

Genes (14): CACNG3, CAMTA2, CHGA, CPLX1, CTXN1, ENC1, GAA, MAGEE2, NAPA, NDUFA2, NSF, PITPNA, RRP1, SYP
Column: fnmol-15-877349.nxml--Unnamed_0

Genes (10): ALDOA, ENO2, HK1, PFKL, PFKM, PFKP, PGAM1, PGAM2, PGK1, TPI1
Column: Data_Sheet_1.docx-3-Gene_symbol
Caption: a high number of endoplasmic reticula with rRNA that is stained by cresyl violet (**Supplementary Figure 1**)  Click here for additional data file

Paper: PMC9126210
